Paper: PMC3321306
Gene lists read by software from the paper's tables and supplementary files (Rummagene). Names were converted to human gene symbols, whatever the organism studied; row order is not kept.

Column: v1.xml-Table_2-Unnamed_0; v1.xml-Table_6-Unnamed_0
Genes (15): FASLG, IKBKB, IKBKG, MYD88, NFKB1, NFKBIA, REL, RELB, TLR3, TLR4, TNF, TNFRSF14, TNFRSF1A, TRAF2, TRAF5

Column: v1.xml-Table_4-Unnamed_0
Genes (14): FASLG, IKBKB, IKBKG, NFKB1, NFKBIA, REL, RELB, TLR3, TLR4, TNF, TNFRSF14, TNFRSF1A, TRAF2, TRAF5
